Source: Rummagene, which extracts columns of genes from supplementary tables. Genes are given as human symbols even where the study used another organism, and not in the table's order.

Genes (8): VHL RECQL4 MEN1 APC RAD50 TSC2 FANCC CHEK2
Column: v1.xml-Table_2-Gene

Paper: PMC6345401
